Paper: PMC4599301
Source: Rummagene, which extracts columns of genes from supplementary tables. Genes are given as human symbols even where the study used another organism, and not in the table's order.

Column: oncotarget-06-16712-s003.xlsx-Sheet1-Supplementary_Table_5_Overview_of_the_validated_variants
Caption: Y646 codon was 414x. A total of 127 variants were validated in this fashion (**Supplementary Table 5**)
Genes (26): B2M, BCL2, CARD11, CD58, CD79B, CIITA, CREBBP, EP300, EZH2, FOXO1, GNA13, ID3, IRF4, ITPKB, KMT2D, MYC, MYD88, NOTCH1, NOTCH2, PIM1, PRDM1, SOCS1, STAT6, TNFAIP3, TNFRSF14, TP53
